Source: Rummagene, which extracts columns of genes from supplementary tables. Genes are given as human symbols even where the study used another organism, and not in the table's order.

Genes (1360): HMCN2, EEF2, AAK1, CSNK2B, ANKRD11, TTYH3, TRIM5, MANBA, OR8G1, ST6GALNAC5, PPL, PARP8, MED23, CSMD2, GPR35, SPHKAP, PI4KB, GGT1, PARP1, ARNT, KRT84, MRM2, FHOD3, PANK4, SERINC2, UMODL1, TBC1D12, SPTBN5, LOC124901110, ANKHD1, ZBTB40, RTEL1, ZC3H13, TMEM14A, FEZ1, POLR3E, MYRF, DENND4A, GPR137C, MEFV, ERAP1, UNC79, PPP4R2, CEMIP2, SLC41A2, BIN1, NRG3, OBSCN, JSRP1, RPL5, NPAT, TSC22D4, CEP104, CRYGD, SPA17, ARHGAP39, RUSC1, FADS1, TCF20, MC5R, CHRNA10, THADA, B3GAT1, VTN, CSNK2A1, MAPK6, SEC16A, COG1, HDAC1, BBS10, WARS1, NEDD4L, SEPTIN10, GRAMD4, WDR25, COL7A1, ACAD10, MAPK8IP1, KCNH5, CLEC4F, TLR5, WNT4, RGS12, COLEC12, METRN, TSPOAP1, PTPN18, DPPA4, LHX3, LCTL, KRT6A, PMVK, SCNN1D, METTL17, CCNYL1, NRAP, SNIP1, ZNF536, GPR150, PTPRT, PIGT, DCP2, ZNF862, PARP11, MARK1, DHDH, ELL, MEI1, COX6B2, CHCHD6, UBE2T, RTL4, CACNA1B, SERPINF2, AMOTL2, OGFR, DAAM2, ATP9B, KRT36, COL6A6, GAPDHS, TDRD7, EDAR, GANAB, LOC124901178, MYH7B, IFT122, AJM1, BRF1, PRAME, AHSG, DSCAM, YME1L1, NOL11, SPAG1, BRSK2, EIF3F, GCH1, LRP1, ARHGAP12, DEPDC5, PRTG, PPWD1, MALRD1, BEGAIN, RTN4RL1, ABAT, SH2B3, ADAMTS16, ASB17, BAHCC1, SCRIB, TJP3, CSAD, PLEKHA6, CARD14, OR4X2, SLC9A4, IFT172, USP28, AXDND1, CD200R1, PATL2, DOCK2, CDHR1, TMEM131L, SETD2, CCDC106, GPX1, ZNF248, FCGBP, CUL7, RAD54L2, SLC47A2, AREL1, MAPK11, EXT2, AGAP1, HCAR2, TRPC6, RAP1GAP, DNAH1, CLSTN1, ASB2, ADAM8, VASP, GIT1, DEAF1, GEM, ZNF587, THBS3, GRK5, TPRN, KDM1B, RAI1, F5, WFS1, ENTREP1, HIGD1C, ZNF737, ITGB1, VWCE, FREM2, ELF3, VPS41, COL18A1, FLNA, MUC16, TBX3, DCDC1, MOK, HGS, TUBGCP2, MAGEA12, MUC17, STYXL2, MAP3K10, LYAR, GUCY2D, EIF4G3, POP5, MMRN2, TTC13, ABCC10, DAGLB, KIFC1, IL1B, SOD2, SART1, RING1, CNTFR, NUDT15, SI, SEMA3B, TBKBP1, PRRC2C, CFAP46, ANKRD17, SLC39A8, UBAP2, FAM47C, FRAT2, ZNF280A, H3-4, DST, MGAT4B, NUMBL, FAM186A, DERL3, CFAP210, GLDC, TMC6, GCN1, DOCK7, TCERG1, SMCP, RNF40, RBBP6, TSSK3, CCAR2, DORIP1, INTS6, CLCN3, PASK, OR1N1, MEN1, ETFDH, GPR176, ZNF229, IQSEC3, PTPRK, REXO1, GRK2, GOT2, MUCL3, TMEM151A, FLT3LG, KMT2B, DGKK, SMPD4, IZUMO1, TOP3A, CRISP2, DNAJC17, DCHS1, SLC2A9, RAB11FIP1, COLEC10, ARHGEF11, USPL1, FAT2, MDN1, CD36, FBLN2, LOC124904774, CPSF6, KLHL25, AGO2, MCF2L2, OSBP2, FAT4, ERGIC3, ANKRD13D, TDRD12, PPP1R36, IRF6, MACF1, ZDHHC8, KLHL5, SLC24A1, LOC400499, DLG2, C1QTNF9B, LOC441239, ALG13, MARCHF10, PIK3C2G, CCDC30, ZFP64, KRTAP5-5, MAD1L1, LOC124901867, NUDT18, GPR156, DHX40, KRT10, TPD52, RFX1, PGM3, SHISA6, PKD1, ZNF283, DOK6, ATL2, BNIPL, TMPRSS11D, ODAD3, CTTNBP2, CFAP44, FAXDC2, SYNM, TECPR1, GPN3, INSC, SRPRA, SIPA1L1, NPAP1, HSP90B1, BAZ1A, SESN3, UBR7, ALDH3B1, NPFF, PLIN2, SHOC1, DFFB, B3GALT4, MORC2, SLC22A3, KIFC2, TPST2, FAM135B, ANAPC1, LOC124909439, NOC3L, PREPL, EBNA1BP2, OR4K15, ATAD3C, MAP3K11, PTPRS, MUC12, FKBP10, NOL4L, COL11A1, PLIN4, ELOC, PRKN, SLITRK6, COP1, SRCAP, SYT3, HSPG2, PIP5KL1, FHOD1, GNAS, SNTG1, CASKIN2, SLC15A4, CR1, LOC124902053, TESC, MARCHF3, GRID2IP, ZSWIM5, SETDB2, PPP1R15B, DUSP6, URB1, RABGGTB, FAM13C, SH3PXD2B, TRABD2B, WDHD1, AMN, ESRP1, ADAM22, IL2RA, SCUBE2, NECTIN1, KRT71, KMT2E, IFT88, WDFY4, ANKRD35, LRIF1, KDF1, SLC4A1, IDE, CDH2, BAZ1B, GLMP, PKD1L3, CHN2, HSPA5, FTO, SEPTIN3, FBXL7, SNRNP40, KCNQ5, LAMA2, DNAH17, GTF2IRD1, SYNE1, FZR1, TMED5, RBM15, ZMYM4, TTC27, F11, DCHS2, MACROH2A2, SF3B3, LZTS2, LOC124903248, NF1, CCDC150, C10orf71, SPDEF, CASD1, WNT2, UGT1A1, SASH3, TEKTIP1, BICRA, AGPAT3, ZNF423, ELFN1, LARS1, THSD7A, MEIKIN, PITPNB, PSG2, USP32, GABRG3, MRPS18B, DHX29, MYO18B, GBP6, TLN1, CMKLR1, GPR146, CACNA1I, IRS2, SQOR, VAV2, PCSK5, SPTBN1, RPAP1, SULF1, TICRR, NCAPH2, S1PR5, ZNF143, TANGO6, CLDN17, IMPDH1, IL17RA, GALP, TP63, RPS18, NAV3, ARHGAP17, MAPKBP1, OAZ1, ASPRV1, SP3, KDM1A, SUZ12, JAK1, CPT1B, UTP20, COL2A1, ZNF85, NR2F2, ENGASE, RRAS2, ZDHHC7, PMM1, IGSF3, VPS13B, ADGRV1, ILDR1, ZBTB39, SFRP1, UPB1, RBFOX1, PLCG1, HPS3, LOC124900646, AKT1, SPSB1, DHX8, LOC124905135, GPR149, ADAMTS19, DPP10, COPG1, KCNQ2, PTGS2, SCRT1, LMF2, PKN2, RUVBL1, MPPE1, CFAP97D2, FMO2, LOC124901229, PRF1, KLB, KAZN, CLIP1, MYH15, CEP68, ACAD11, MYT1, GRHL3, SDS, MTFR1L, RIOK2, CAMSAP1, PDGFRB, TFAP2C, C18orf63, LOC107983989, MTBP, MYPN, MYO5B, ANKDD1B, GTF3C5, DSG3, ARHGAP24, CYP4F2, RRAGD, CIMIP4, CDH20, ALOX5, ROBO3, NHSL1, LOXL3, ANKDD1A, LY6S, DOCK6, HIVEP1, MXI1, SMC1B, SPIDR, MINDY4, CCDC186, RTCB, WDFY3, STIP1, SPATA2, OR6C1, UBE4A, SHANK1, BCL9L, PSMD1, CCDC9, DNHD1, PTPRE, CELSR2, CAPN15, KIF1C, NACAD, ETV2, GRIPAP1, GPR68, OSBPL5, MUC21, OR10W1, SEMA4D, SUPT6H, FOCAD, FAAH, IPO4, AEBP1, CCDC144A, SUPV3L1, ADAMTS9, C1QTNF12, POPDC3, PSG7, SORL1, DTX3, VRK2, PPP1R26, ZNF557, EPB41, NUSAP1, TUBB8B, HDAC4, RSRC2, GLIS3, AASS, CFAP70, KIF3B, VPS54, WASF3, SMARCA4, SHPRH, MYADML2, KLHL1, RPS6KA2, CIRBP, ALX4, RBKS, CHST3, TLN2, GAA, MED27, CENPV, ZNF850, RYR2, ZNF33A, SPNS2, MYOM2, SLC4A8, ZSWIM4, GOLGA6L22, NKPD1, FASTKD5, KAT6A, C2CD3, MAMDC4, KRTAP10-7, CPS1, SOX30, SRPK1, TKFC, NIPBL, COL1A1, ETFB, HBP1, PIEZO1, DACH1, TRIM4, MYO10, CUL3, CFAP90, PTPN3, CYB5R3, C12orf42, ST14, ZZZ3, ZNF407, P4HA3, ITGB3, VEZF1, ARSG, COL14A1, DCC, CCT8, MGAT1, ERC1, MAFA, TIPARP, OSTN, PER1, BTBD19, CLCN7, PLEC, EPB41L4A, PATL1, HMCN1, FBXO46, BCAS3, FOXI3, TRIM7, MDGA1, GABBR1, HIVEP3, HOXC5, EEF1A1, GSK3A, DDC, WASHC4, SLFN14, TSEN54, SH2B1, PTF1A, SFRP4, MYO7A, SMG1, TLE5, RNF216, HFM1, ZNF366, CAMTA1, ZNF831, PPM1B, ASCC3, FER1L5, NR3C2, SH3PXD2A, EXOC4, NUDCD1, ABCB11, SHF, DXO, EFNB2, SPMIP4, PPFIBP1, PXDN, GRHPR, WNK1, ZNF805, GAD2, PBXIP1, IRX4, NR6A1, ARHGAP35, MUC3A, GRB7, RAB11FIP5, LOC124908048, CCDC88A, SLC2A6, OR52K1, BIRC3, TBX18, ZNF513, SHANK3, SPNS3, GEMIN4, TNRC18, RANBP2, LRFN3, GRHL1, CPSF2, KIF9, MAN1C1, PKP3, GPAT2, NSD1, NDST3, KIAA0319L, SIT1, LOC105374355, GNG8, ZZEF1, EVPL, SPTBN2, SLC4A4, AMDHD1, CNGA2, GRP, AGO3, CCDC110, RASGEF1A, PRR12, TP53INP1, MED16, LRRK1, MAST4, ZBED4, GORASP2, BSG, ZMYM1, TENM4, ENPP2, GRAMD2B, SLC33A1, HIPK1, CTNND1, PTOV1, ZNF77, UGGT2, GIGYF2, ANKS1A, ZNF445, SPTB, NOPCHAP1, KCNH2, JPH3, SHC3, NAA25, SACS, PHF1, DGKH, RPS6KA1, GPR37, RIMBP2, ST6GALNAC1, TTLL4, ADGRF5, DHX58, ECD, CEP112, GUK1, POGLUT1, AGBL1, MPL, HECW1, UFC1, EXOC8, DLGAP2, MED24, LTBP2, DAO, FAM76B, OR9Q1, PTCH1, PAM, MTSS2, PTPRN, ASPM, ZNF292, ATN1, GNB2, PLA2G2D, ABCG5, EEIG1, SEC23A, APOB, UEVLD, L3MBTL4, EME1, TNFSF13B, IBA57, CMYA5, ZNF598, SUSD1, LTBP3, OSBPL10, STRIP1, EPX, DGKI, MKX, DICER1, TFAP2A, DOCK4, ANO1, ALG14, SAYSD1, ZNF689, GLUD2, MOBP, ZNF66, PRIM2, ARHGAP28, GRID2, SEPTIN2, PITX2, KRT6B, CSMD3, MAP2K1, VILL, CD320, LOC124903219, KMT5B, OPLAH, RPL15, NUTM2F, CPXM2, CGNL1, CD82, KIAA1328, CCDC149, PAK6, KANK2, TGM7, HRNR, PLXNB3, YPEL3, GLT6D1, GLIS2, ARHGAP45, SLC52A1, ATP2B3, RASA3, VPS52, SLC71A1, MAN1B1, PRSS36, NEURL4, SCARA5, LRTM3, SLC35A5, JMJD8, UBALD1, GAD1, CALD1, LOC124900290, GALNT5, CRYBG1, HMX2, VPS4B, FILIP1L, MAN2B1, PGBD5, ARFGEF1, TTPA, CLMP, RHCG, SC5D, MOCS1, MTA3, FRS2, ADAMTSL1, ZNF571, DMBT1, EIF5A, YARS2, ARGFX, KMT2D, POLR2E, BPIFB4, MIEF1, ZNF512B, ROBO2, DLL4, KCNK15, SCN1A, PKNOX2, ATP2A1, WDFY2, PPHLN1, SHROOM3, BTNL9, RALB, AGER, RB1CC1, CRTC3, PRICKLE1, NTN1, KCNA7, NRDC, LRRC74A, FLNB, TNNT2, BCL3, MYH10, GOLGA2, C16orf96, PLEKHN1, MEST, SACK1C, PNPLA2, PAH, DNAH10, GMPS, MS4A2, PAOX, KRABD5, PIKFYVE, TIMM44, SLIT1, SATB2, KIAA1958, NGLY1, SPEG, NCKAP1L, PLPPR4, USH1C, CLUL1, NDUFA13, OBP2B, CPNE8, ZC3H7B, GREB1L, DNMBP, NOSIP, ARHGAP40, SLC24A2, MIA3, FGFR4, SGPP1, ARMC3, ANKRD36B, CAMK2B, GCSH, MLIP, CHD7, PBK, LOC124904094, PPP1R12B, NRCAM, TTN, RBM41, ATAD3A, DHH, CRTAC1, FGFR1, PEX7, FSIP1, MPRIP, ZNF844, GATAD2A, PTPRU, RBM23, ELMOD2, EPPK1, PUM1, CRYL1, TLK2, NOTCH3, CELF2, DDX42, NR4A1, KDM6B, VPS13A, MUC4, MCM10, SCN7A, VCX3A, LGI4, FLVCR1, LRIG3, ZNF273, RESF1, JADE1, TWF2, LRP8, SLC25A34, DTX2, ZNF397, PRB4, RIMS2, DERA, CBLC, ANKFY1, KTN1, LARGE2, SNRNP70, PLXNA2, MUC19, TRPS1, TAF15, SNX19, LOC124903571, CLCN4, FOXI2, TOPBP1, MKLN1, CTNNA1, MAPK12, ANK3, PPP2R5D, PHTF1, PTPRF, EOGT, NNAT, ZMIZ1, ACADSB, PLEKHM2, DNAH11, ERBB3, VPS28, MDM4, SLC16A8, GPT, GALT, PGGHG, ABCA1, PRUNE2, PPP1R21, BCR, PCNT, MMS19, SLC25A16, DRC3, ADAM12, FAM161A, ZNF485, CCDC82, DYNC1H1, CD53, WDR35, D2HGDH, NGB, EVPLL, RAVER2, ZNF723, CFAP92, SLC39A1, TXN2, TDRD15, PRDM15, SRP19, CHIT1, NALCN, PSPC1, P2RX1, TRMT10A, INSR, EIF3A, SFTPC, POLK, GEMIN5, FBF1, DEFB115, TGS1, CBX7, CHSY1, LZTR1, PRRC2A, ARHGEF12, SMUG1, PUM2, LPAR1, AKR1B15, THOC1, TKT, UBN1, ERICH6, THSD4, TMEM63C, ACOT8, FANCD2OS, TPRG1L, UBE2O, HSD17B11, CORO1B, ARAP3, KIAA0586, RABGAP1, LRRC56, OLFML3, LIMD1, CA12, ZDBF2, ABCC3, CCR4, IRAK2, LONP1, ALDH18A1, DNAAF4, AHNAK, CDIN1, CCNL1, ATG2A, OGDH, C4orf50, PPIL4, PAPPA, NCOR1, KMT2C, AARS1, GRHL2, PAIP1, KIF7, ELMOD3, PKHD1, SHH, MBD4, CDH1, GRK1, MECP2, DNAH6, RBM4, TMEM86B, TRMT10B, FEM1B, ACAP2, MBD2, SLC67A2, SYTL3, PIWIL1, AMACR, KCNK10, MUC2, SETD5, ADRM1, FAM131A, CRTC1, ZFHX4, CORO6, CD8B, ANKIB1, ATXN2L, BTAF1, SPTBN4, KCNJ15, RGS22, DUSP1, RMDN3, LOC124900837, DENND4B, GLMN, IRF2BP1, CCNI, ABCB5, FAF1, LOC124901794, ZNF287, GCC2, BTBD2, SBNO2, LRFN2, DCAF4L1, MYO9B, TRPV3, UMOD, MDC1, LY75, CARMIL2, FAM13B, AK8, TXNDC5, FGFR3, CRISP1, SOCS7, TLNRD1, PADI1, ASIC1, IFT54, PTGER4, DEUP1, MKI67, GCDH, CRAMP1, NRG1, TNS3, UNC5D, ECE1, TRIM16, PGM2L1, FERMT3, TBC1D22B, HECTD4, TADA1, NFKBIE, GRM2, SLC19A1, SPEN, IFT140, DR1, SRRM2, DNAH5, SPHK2, HMCES, RTTN, TUBB4B, AARS2, NCKAP1, MESP2, FLG2, AVPR1B, CNTNAP1, NPC2, KRT37, SNPH, FRYL, ABHD17B, POLB, ZFHX3, SIRT1, LDHB, LRRC4, PELI2, CES4A, MICALL2, PDZD7, GTPBP1, SSH2, OR8B4, FSBP, ATP8A1, MAP1S, ATP8B2, ITPR2, GARRE1, ZNF425, ATRAID, CDHR5, GPAT4, DAAM1, ZNF334, FN1, LRRIQ3, LOC124900374, WIPF3, SSTR5, NUDT19, MICALL1, TSPEAR, MOB3A, LOC124903766, PRKD2, ERF, CCNF, SLC26A9, OR1L1, PARD3, SDF4, NUP214, NPAS4, ZNF219, SOX18, FGF6, MATN2, SIGLEC1, SLC6A6, PAN3, KMT5C, PDK1, MYO1G, MYH7, RABEPK, KIF1A, PDGFRA, GTSE1, NALF1, NLRP4, PSME1, C18orf54, CAPN11, SNX29, F2, PTMA, PCARE, IFNAR1, ZNF438, C1GALT1, MCM7, PRPS1, FHAD1, DCLRE1C, DROSHA, CPHXL2, HEPACAM, SYN3, VWA2, HIRA, AGO1, ECEL1, AOAH, MYOD1, IGFLR1
Column: supplementary_tables_030325_revision_ddaf163.xlsx-Table_S5-Unnamed_2

Genes (498): CLCN4, MUC2, SH3PXD2A, MGAT4B, IGF2BP2, DNAH11, PASK, POLR3F, RALYL, ARAP3, SLC9A4, SMC1B, VPS52, FRAT2, TOP3A, PKD1, HPS3, PIGT, NUMBL, ROBO2, KCNK15, DACH1, PRR12, ETV2, FCGBP, SPHK2, VEZF1, SART1, DSG3, DNMBP, GRM2, GNG8, KAZN, MTA3, FOXI2, AHSG, PRF1, FBLN2, NUDT15, BPIFB4, SULF1, FLT3LG, ST6GALNAC5, SCRIB, SEC23A, EME1, SPAG1, PTPRS, L3MBTL4, THSD4, DNAH5, TBC1D12, NUSAP1, SDS, RYR2, SH2B1, TIPARP, MYADML2, NUDCD1, LRP1, MAGEA12, SLC24A2, NDST3, TJP3, AASS, DOCK2, ARFGEF1, CTSB, VPS41, ENPP2, SCUBE2, PAIP1, MYH15, TMEM192, ZFP64, GRHL2, BRF1, KDM6B, CCDC88A, SNRNP70, GPR137C, SFTPC, TNNT2, TRIM38, SUPV3L1, SMC6, YME1L1, RBM41, AK8, SIGLEC1, ZBTB39, CSNK2B, KMT2C, MAPK12, CNTFR, GPN3, BCL9L, CPT1B, PGBD5, MIEF1, ITGB1, RTCB, ABCC3, CCAR2, THSD7A, MXI1, EIF3F, PPP1R26, CUEDC2, ADAM22, TP53INP1, TLK2, MAFA, NFKBIE, FGFR3, CDHR1, MCM10, BMP5, OR8B4, COLEC10, ARHGAP39, FMO2, LZTR1, FLNB, LMF2, SHROOM3, VTN, GUK1, PTPRE, CALD1, PSMD1, NUP214, LPAR1, TRIM16, ACAD11, IBA57, PTPRU, ATAD3A, ZNF587, WFS1, PRPF31, TDRD12, ADAMTS9, PRSS36, NCAPH2, SPEG, GCC2, MAMDC4, MYOD1, NAV3, LONP1, CPNE8, DOCK7, SCNN1D, SPTBN2, SFRP4, ARMC3, OR52K1, AKR1B15, TWIST2, DDX42, POLR2E, ZBTB40, RGS22, TENM4, IL1B, USP32, ABHD17B, CACYBP, VASP, LRRC4, SETD5, GREB1L, CD320, GRB7, SORL1, GAA, TDRD7, TMEM151A, KCNH5, TMED5, ZNF366, KAT6A, SNIP1, MAN1C1, ATN1, PANK4, CACNA1I, SLC4A4, MOK, IRF6, RPAP1, ETFB, MPL, MRPL2, IFT172, ENGASE, SMCP, NOSIP, BBS10, ARNT, PRB4, NSD1, TP63, ZNF334, SUZ12, GFOD2, MYRF, PUM2, ANAPC1, CRTAC1, GLIS3, MKLN1, SOCS7, KLHL5, JAZF1, P2RX1, TPD52, RMDN3, OR1N1, EZH1, ARHGAP40, HECW1, OR6C1, MYO7A, ZNF280A, CYB5R3, MUC21, IQSEC3, SLC24A1, PLEKHN1, CMYA5, UBE2T, RIOK2, KRT37, PIEZO1, INPP5J, VAV2, HMCES, GRHL1, SF3B3, KRT6B, CSAD, ZZEF1, NGB, ANKDD1B, GLIS2, KCNH2, ZNF229, TMEM63C, KDM1B, CPSF6, GIT1, NPFF, SLC41A2, BRSK2, RB1CC1, ANKRD13D, PDGFRA, GATAD2A, CDHR5, GPR150, RABGGTB, DOCK6, NDUFA13, KIAA1328, ARGFX, DEPDC5, AHNAK, EPPK1, DHX40, EEF2, RAD54L2, SLC15A4, C2CD3, NALCN, FAT2, GPR176, TULP1, STRIP1, NR4A1, PTPN3, SLC22A3, SYT3, KRT71, ZNF844, SRCAP, KCNK10, CCDC82, URB1, SLC39A8, ZNF169, IRAK2, TBKBP1, HSP90B1, MOB3A, GRK5, ZNF557, TSC22D4, SLC25A34, DTX2, DST, FHAD1, PHTF1, CCNYL1, PUM1, PIWIL1, GPAT2, DYNC1H1, UBE4A, METTL17, SPNS3, FRYL, SLC6A6, MAN2B1, MYPN, CIRBP, WASF3, RABEPK, TLN2, NKPD1, OR1L1, GRIPAP1, SPSB1, MAPKBP1, ALG14, UGGT2, ZFHX3, FAT4, SACK1C, RGS12, ABCG5, MYO5B, DAAM1, PITX2, LTBP3, DICER1, GALP, OR10W1, ANKHD1, CLEC4F, CCT8, TESC, ZNF423, SH2D6, AXDND1, IRS2, ZNF143, SNPH, SLITRK6, SRRM2, F2, MORC2, RIMBP2, LALBA, ADAMTS16, PTGS2, RASGEF1A, HBP1, RBM23, TRABD2B, SMARCC2, APBB2, SEMA4D, FASTKD5, GRK1, VPS13B, PPFIBP1, HIVEP3, FAM13C, FBXO46, CELSR2, ADAMTS19, SIPA1L1, PHF1, NGLY1, PSME1, IL2RA, ANK3, CAMK2B, TMC6, EDAR, ASB17, GLDC, MUC17, MTFR1L, GOLGA2, LAMA2, SCN7A, SLIT1, PCNT, PARP11, GRID2IP, FILIP1L, LGI4, CAPN15, DNAH8, ZZZ3, POLB, IFT54, DEFB115, LRRK1, PLEC, ZNF536, AMOTL2, MUC16, IFT88, GCDH, BAZ1A, PPP1R15B, WDHD1, KIF1A, ZNF219, FAM76B, DENND4A, RAB11FIP5, PTOV1, GANAB, NCOR1, SHANK1, KIAA1958, EVPLL, PPHLN1, RASA3, RAVER2, FN1, CCR4, ZSWIM4, PLXNB3, GAD1, NRG3, FAXDC2, OLFML3, KLHL1, NR6A1, POLR3E, SNX19, ZC3H7B, BTBD2, CARD14, MDM4, FREM2, CA12, VPS4B, ZNF512B, PSG2, LRP8, GTSE1, RTN4RL1, VPS13D, SHC3, OSTN, PRKD2, PBK, NEURL4, KIF1C, PPM1B, SESN3, SPTBN4, ARHGEF11, MRPS18B, TTLL4, HECTD4, TRIM5, ZNF273, AREL1, ATG2A, BIRC3, NUDT19, CCDC149, LRRC56, GTF2IRD1, LHX3, ZDHHC8, AGAP1, RANBP2, SHMT2, MMRN2, TECPR1, DERA, C1QTNF9B, CACNA1B, MYO9B, MYT1, ADRM1, MYH7, ZMYM4, CD82, GLT6D1, SPA17, ZNF548, CEP104, TSSK3, ATXN2L, TTN, WNK1, COPG1, PKN2
Column: supplementary_tables_030325_revision_ddaf163.xlsx-Table_S8-Table_S8_Denovolyzer_results_in_Filipino_probands

Genes (1313): ADAMTSL1, ZNF438, INPP5J, NUMBL, TPD52, OSTN, MATN2, CACNA1I, RBM23, CHST3, LZTR1, SP3, AGO3, PMVK, FILIP1L, SLC16A8, MAGEA12, GPR35, PARD3, CR1, DNHD1, L3MBTL4, CDHR5, PANK4, TXN2, RASGEF1A, ATP2B3, POLB, TCERG1, SHF, USPL1, GANAB, MYO5B, RAB11FIP5, LRRK1, SLC67A2, CCDC9, ZNF513, SEC23A, SLC22A3, MBD2, MYOD1, PNPLA2, CNTFR, PRSS36, PTPN18, SMARCA4, RIOK2, SPNS2, DCP2, SLC24A2, ZNF397, LTBP3, SF3B3, SHMT2, PITPNB, PLIN2, RPS6KA1, KCNK15, CLMP, BNIPL, MAPK6, GAPDHS, NEDD4L, ENGASE, EOGT, RIMBP2, SSTR5, TRIM4, BACE1, ASPRV1, IPO4, CCNL1, GLT6D1, WNT4, TRIM7, NALCN, OGDH, JMJD8, SPA17, TTPA, CDHR1, GNB2, LDHB, NOC3L, HFM1, KRT10, TTN, ZDHHC8, RING1, IBA57, GUCY2D, TAF15, GPR68, ITGB1, ADAM12, NTN1, NR4A1, SPEG, EDAR, MECP2, COLEC10, MAP3K10, MC5R, PTPRE, RFX1, ETV2, KIAA0825, WFS1, ANK3, CAPN15, INSR, ZNF283, ST14, TGM3, MEI1, CLSTN1, FKBP10, SFRP4, UGGT2, LAMA2, CMYA5, DGKI, PTOV1, KIF7, GPR37, PRDM15, SDS, LHX3, COL7A1, WDHD1, EPB41, TLK2, ARHGEF11, TMEM192, ZMYM4, PSME1, SLIT1, ANO1, HECW1, DSG3, GPX1, PSPC1, ABCA1, F11, TSSK3, RSRC2, POLR3F, PDK1, PAM, GRK5, MRPL2, ASIC1, DTX3, PKHD1, PPP1R36, SHANK3, NRCAM, ZBTB39, OR6C1, GAD2, GLMN, GLIS3, KIF23, EIF4G3, CLCN7, GALP, CCAR2, CELSR2, RBM4, RB1CC1, SYN3, PPWD1, MUC16, HIGD1C, SPNS3, MAPKBP1, TRPM4, SLC25A16, POP5, ADAMTS9, SHPRH, WASF3, CRYL1, HIVEP3, SMAD4, CTNNA1, CCDC30, ZNF169, BCL9L, GPR146, ADAM8, ALDH18A1, GAA, SOX30, PLIN4, MYH10, PRTG, KIAA1328, PPL, MKX, KDM1A, NAA25, FCHSD1, ZFP64, CTNND1, P4HA3, TNFSF13B, MTBP, EBNA1BP2, MUC19, BMP5, SPHKAP, TKT, TOP3A, FLVCR1, SHH, DHX8, PARN, DAAM1, CAMK2B, PTPRU, DPPA4, WIPF3, PTMA, EVPLL, LRTM3, MYO7A, SCRIB, HOXC5, KIAA1958, SRP19, GUK1, ASB2, EIF5A, S1PR5, EXOC4, PLA2G2D, KRT37, F5, BRSK2, DHX58, ZNF587, CD82, NPAT, PIK3C2G, KANK2, TPRN, CES4A, NOSIP, ZNF407, FAF1, SNPH, B3GAT1, HECTD4, UMODL1, METRN, PGM2L1, LRFN3, NUTM2F, MEST, LRP8, RAB5C, MDC1, DAO, DNAH1, ABHD17B, AGBL5, ATRAID, DLL4, GNAS, ZNF292, ETFDH, FRS2, FOXI2, SPAG1, MOCS1, SLC39A8, ANKRD13D, KRTAP5-5, RHCG, IZUMO1, BCAS3, YARS2, IQSEC3, FHAD1, VAV2, RABEPK, FAAH, CORO6, PRIM2, CIRBP, IGFLR1, TGM7, MOBP, POGLUT1, WNT2, SRPK1, FBXL5, SLC47A2, GCDH, CDH2, ABCC3, SH3PXD2B, ATN1, MIA3, GORASP2, DEPDC5, FTO, AHNAK, RUSC1, EPX, CSNK2A1, POLR2E, SATB2, TULP1, ASB17, OR52K1, DCLRE1C, CCDC110, GRM5, PRRC2C, PCSK5, MPRIP, MUC17, LRIF1, LONP1, PTF1A, SPTBN4, TCF20, ZNF287, KAT6A, GPR156, KCTD10, NPC2, KHDC1, DDX42, ARGFX, AGPAT3, CUL3, RUVBL1, ANAPC1, CUEDC2, TGFB1I1, SIPA1L1, ANKHD1, ZZEF1, TRPS1, ALDH3B1, SETD2, SLC4A4, SGPP1, GREB1L, GEMIN5, ABCA8, ZNF423, MAPK11, CRTC1, ZBTB40, RRAGD, AGO1, VWCE, HSPG2, RPL5, CGNL1, PIWIL1, MAD1L1, KIF1C, PLCG1, SFTPC, MMS19, ARHGAP35, HSD17B11, DSCAM, FLG2, ERBB3, DOK6, MAPK8IP3, ZNF334, TDRD7, TMEM86B, TTYH3, CHSY1, MOK, TRIM38, PSG2, ZNF598, MCM7, GPAT2, MICALL1, MYO9B, LOXL3, FAT4, RAP1GAP, CAMTA1, COL6A6, HCN2, KCNA7, MUC21, VRK2, SUZ12, CCNI, VCX3A, PPM1B, SUSD1, PIGT, TBX3, MYO1G, IRAK2, PPP1R12B, MGAT4B, TNRC18, SMCP, PAH, SOX18, PPP1R15B, SPIDR, CRISP2, SLC9A4, FAM131A, ERF, UBN1, IFNAR1, JPH3, DNAH11, PADI1, GRK1, UBE4A, ERAP1, KRT6B, SNTG1, HMCES, FLT3LG, SUPT6H, MEFV, ZNF485, METTL17, SCN7A, DLGAP2, BTNL9, NACAD, OR4X2, EIF3F, CEP104, NUDT15, SETDB2, CDH26, CBLC, MYPN, KRT84, SLC24A1, ZSCAN23, FAM76B, RBBP6, MKI67, COLEC12, SPEN, CACNA1B, BAZ1A, ETFB, AGBL1, CACYBP, FGFR1, BIN1, GALNT5, DAGLB, TMEM151A, KIF1A, FAM47C, SIGLEC1, PLXNB3, CCDC82, CD320, NOL11, PDGFRB, ZNF492, MAPK8IP1, FEM1B, ADAMTS16, RASA3, MDM4, ESRP1, DXO, GGT1, RARS2, PTPRT, ZNF844, MBD4, PLEKHM2, ITPR2, FREM2, NUSAP1, ATXN2L, CLCN3, USP32, CHIT1, TMED5, CCNF, MORC2, AEBP1, IFT122, ARHGAP28, PASK, SLC2A9, RNF40, SYTL3, ATAD3B, ZDBF2, TSC22D4, FAXDC2, MS4A2, MEN1, SLC39A1, PTGS2, SNTB1, EME1, POLR3E, SCRT1, TIPARP, HMCN1, CCDC150, CENPV, MAMDC4, ARRB1, RTCB, DNAI1, UBE2O, CPNE8, SMC1B, OR8B4, KCNK10, HGS, PARP8, DLG2, GEMIN4, TDRD12, RPS18, ANKRD17, ELFN1, ATL2, IL2RA, SIT1, FOCAD, RYR2, BAZ1B, DERA, PRPS1, ZNF273, DMBT1, GTSE1, NCAPH2, GRID2, CHRNA10, MARK1, FAT2, SPTBN1, ZNF248, TBX18, RAD54L2, CNGA2, SC5D, TMEM63C, ROBO2, TXNDC5, IMPDH1, GLIS2, NPAS4, GCSH, NIPBL, CRYGD, HIPK1, ZNF445, PKD1, COL1A1, DFFB, NR6A1, PRUNE2, SRCAP, CMKLR1, MED24, CDH1, UFC1, MED23, SACS, VPS4B, KCNQ5, ZNF280A, PPP4R2, KIF9, AMDHD1, MUC12, EIF3A, CSAD, ACOT8, KIAA0319L, SHANK1, IRX4, SH2B1, ADAM22, DNAH17, AOAH, CLDN17, ST6GALNAC1, ATP9B, GPR149, POLK, EXT2, ZNF425, NCKAP1L, SYNM, PTPN3, AXDND1, CALD1, USP28, FERMT3, SERINC2, TSEN54, PPIL4, CTSB, PPP1R21, BTAF1, PKNOX2, VPS28, MYO18B, DHDH, SACK1B, ABCB5, ALX4, REXO1, TTC13, INSC, DACH1, SORL1, GRHL3, ANKFY1, TESC, WDR25, ARHGAP39, PPHLN1, BSG, GRM2, PAPPA, BTBD19, JADE1, CEP112, BTBD2, SETD5, NRAP, FLNA, ECE1, AARS2, TRPC6, CEBPZ, ALOX5, EPPK1, SPSB1, ARFGEF1, SLC4A8, FRAT2, CHN2, CPXM2, SLC25A34, EXOC8, PLEKHA6, ZBED4, CCNYL1, SLC33A1, INTS6, WDFY4, NOTCH3, WDR35, MPPE1, EEF2, CORO1B, UBALD1, ADCY8, ABAT, PSMD1, CDK9, TFAP2A, GOLGA2, PHF1, EEF1A1, GCC2, CRTAC1, FASTKD5, AKT1, PRPF31, BRF1, PUM1, EZH1, ACAD10, STIP1, CSMD3, CUL7, IRF6, C2CD3, RGS12, IFT140, SNRNP40, NEURL4, CBX7, SPTBN5, SFI1, LIMD1, SPATA2, PBXIP1, VASP, CPSF2, AGER, VPS13D, KIFC1, SMC6, PLXNA2, DOCK7, HIVEP1, DEAF1, IL1B, ZNF850, WNK1, GABBR1, TTLL4, RBFOX1, NSD1, ZNF33A, HIRA, RPL15, MCM10, PTCH1, GRAMD4, C1QTNF9B, SMPD4, B3GALT4, OSBP2, USH1C, CA12, MDN1, ARHGAP40, LYAR, EPB41L4A, ZNF66, GRB7, FADS1, TSPEAR, TPRG1L, FBLN2, COL11A1, SLITRK6, TUBGCP2, DGKH, RIMS2, PBK, GON4L, ZSWIM4, ZNF557, PCNT, DERL3, DNAH5, OGFR, NDST3, PLEC, DHX29, TJP3, UMOD, KIAA0586, TNNT2, DNAH10, FBXL7, AGAP1, NKPD1, EFNB2, ANKRD11, SLC26A9, ZNF600, IL17RA, HRNR, CTTNBP2, CD200R1, RBKS, MESP2, ZSWIM5, FSBP, UNC79, SASH3, TK1, SPECC1, MCF2L2, PIKFYVE, TP63, SRRM2, DHH, RGS22, DYNC1H1, PEX7, PDZD7, PARP11, ITGB3, BPIFB4, PTPRF, MAN2B1, CHCHD6, PATL1, SAYSD1, KIF3B, KCNH5, THOC1, SHROOM3, GEM, ZC3H7B, PRKD2, MAP2K1, MYH7, PRICKLE1, ZNF143, ZNF548, PHTF1, CLEC4F, DCHS1, ALG14, LY75, ANKDD1A, CAPN11, OAZ1, GFOD2, TADA1, LZTS2, OR8G1, DOCK6, TUBB4B, VPS52, GBP6, NAV3, GRP, BEGAIN, ARNT, PRR12, PAK6, THADA, LCTL, ST6GALNAC5, SULF1, OBSCN, PTK2, ECEL1, RTEL1, LRP1B, LGI4, CEP68, PGBD5, AK8, OR4K15, KLHL25, SMARCC2, CPT1A, ECD, COL14A1, GPR137C, PARP12, AAK1, SPTB, RAVER2, ADAMTS19, UTP20, RALYL, SPDEF, MAPK12, ZNF689, MAN1B1, COPG1, PIP5K1C, MANBA, COG1, SLC6A6, CCDC106, TWF2, VPS54, PTGER4, CSNK2B, IGSF3, OSBPL5, FRYL, MICALL2, SYNE1, SIRT1, MAFA, LPAR1, TTC27, ATP2A1, COL18A1, MED27, PXDN, ZC3H13, DAAM2, TNS3, SNX29, ZFHX4, BIRC3, KCNJ15, PRF1, RNF216, DST, YME1L1, FCGBP, AKR1B15, VPS45, YPEL3, VWA2, AGO2, DUSP1, FLT1, KMT2D, SCNN1D, NUDT19, KTN1, OBP2B, ZNF536, FGFR4, KDM1B, FGF6, MYOM2, SNX19, ADRM1, VEZF1, JSRP1, DENND4B, GRID2IP, THSD7A, LRRC4, FZR1, BBS10, SUPV3L1, PAN3, SI, RALB, PMM1, PUM2, GPT, NUDT18, FSIP1, KAZN, CNTNAP1, TLR5, AVPR1B, ZNF229, AMACR, NCOR1, TLN1, ZNF77, FLNB, RPS6KA2, TBKBP1, MMRN2, TBC1D22B, RRAS2, TP53INP1, SLFN14, CPT1B, MXI1, SOD2, APBB2, OR10W1, TRPV3, OR9Q1, ALOX12B, PTPRK, TDRD15, ZNF831, DDR2, CASKIN2, ILDR1, SH2B3, MACF1, ARMC3, DNAH8, ANKS1A, SDF4, IDE, ATAD3C, MKLN1, KRT71, ABCC10, IGF2BP1, CAMSAP1, ZNF512B, PPP1R26, CARD14, SLC2A6, SLC15A4, GIGYF2, FAM13C, NDUFA13, AREL1, ANKDD1B, BECN1, PRB4, GRHL2, THSD4, SCN1A, D2HGDH, GPR150, TMC6, VILL, IRS2, FGFR3, LRRC56, RANBP2, GTPBP1, GTF3C5, PTPRN, HDAC1, ANKIB1, AHSG, GPN3, SLC19A1, ASPM, SART1, HBP1, TGS1, DPP10, EVPL, NRG3, GCH1, SHC3, ROBO3, OR1L1, PREPL, DOCK2, MRPS18B, FAM135B, MPL, FMO2, COX6B2, HCAR2, ZNF219, DEFB115, MGAT1, OSBPL10, KLB, SNRNP70, TMPRSS11D, ERC1, SYT3, ELMOD2, FAM13B, SNIP1, RMDN3, MYADML2, IRF2BP1, APOB, RBM41, ZNF805, RAI1, MAST4, PARP1, CHD7, MYT1, ZFHX3, ASCC3, VPS13A, SLC52A1, TRMT10B, FEZ1, NGLY1, CASD1, TICRR, IFT88, KCNQ2, LALBA, CCR4, PCM1, HSP90B1, SPHK2, NR3C2, ZDHHC7, UGT1A1, TMEM14A, DCAF4L1, RPAP1, ALG13, DNAJC17, LMF2, CELF2, KMT2E, SHISA6, ATG2A, CYP4F2, LTBP2, GLUD2, MAP1S, VTN, SMG1, FHOD3, GMPS, RAB11FIP1, SLC35A5, URB1, CYB5R3, COL2A1, CRISP1, ATP8B2, MTFR1L, NHSL1, ZMIZ1, FBXO46, SEMA4D, KRTAP10-7, ENPP2, GIT1, MAP3K11, UBR7, ZNF366, PKN2, P2RX1, PLEKHN1, HMX2, CRTC3, HEPACAM, CLCN4, CLIP1, RTTN, ARHGAP17, MYH15, ATAD3A, PGM3, BCL3, ERGIC3, OR1N1, THBS3, PI4KB, FAM161A, TRIM5, GSK3A, TRAP1, DOCK4, PELI2, UBE2T, SH3PXD2A, MYRF, PTPRS, DDC, LRP1, GPR176, MYH7B, TFAP2C, DHX40, HSPA5, GALT, MAN1C1, DCDC1, SACK1C, HM13, RABGGTB, C1GALT1, CD36, OPLAH, UPB1, JAZF1, PDGFRA, NCKAP1, GABRG3, PMF1, KLHL1, SPTBN2, LRIG3, KMT2B, PAIP1, MUC2, DNMBP, DICER1, PRRC2A, NFKBIE, CDH20, PRAME, WDFY2, IFT172, DNAH6, ZNF85, GTF2IRD1, RTN4RL1, GNG8, NR2F2, NNAT, MOB3A, ATP8A1, DTX2, DROSHA, KRT6A, TWIST2, CD53, SSH2, ZMYM1, ZNF737, LRFN2, ARHGAP12, ARSG, PER3, ELL, CPS1, ACADSB, UNC5D, TECPR1, AMN, KLHL5, ELMOD3, WDFY3, TRIM16, PPP2R5D, MED16, HDAC4, SFRP1, CPSF6, ACAP2, CD8B, DUSP6, JAK1, CLUL1, NPFF, NGB, AASS, RABGAP1, IGF2BP2, CCDC149, DR1, TRMT10A, SCARA5, SLC41A2, PER1, ARHGAP24, PPFIBP1, RBM15, FAM186A, NLRP4, MTA3, CCDC144A, ZNF571, SH2D6, UEVLD, PITX2, LRRIQ3, SCUBE2, GRIPAP1, IFT54, SESN3, KIFC2, KCNH2, POPDC3, MUC4, GRHL1, BCR, TIMM44, PKP3, NRG1, VPS13B, NF1, MLIP, GATAD2A, MDGA1, OLFML3, DCC, NUP214, SBNO2, TLN2, SLC4A1, ABCB11, GAD1, TOPBP1, NUDCD1, TANGO6, GOT2, ABCG5, PIEZO1, MYO10, ARHGEF12, CCDC88A, TPST2, GLDC, CCT8, TENM4, NPAP1, PIP5KL1, SERPINF2, FHOD1, KMT2C, SOCS7, FBF1, ZNF862, FANCD2OS, KDM6B, PATL2, F2, KPNA3, HSF1, ACAD11, TBC1D12, FN1, VPS41, ANKRD35, SMUG1, ARAP3, DENND4A, DCHS2, STRIP1, TRABD2B, SEC16A, HPS3, MIEF1, ELF3, ZZZ3, GRHPR, PAOX, UBAP2, KRT36, AMOTL2
Column: supplementary_tables_030325_revision_ddaf163.xlsx-Table_S9-Table_S9_Denovolyzer_results_in_all_GMKF_probands

Paper: PMC12680603
